Paper: PMC1891113
Gene lists read by software from the paper's tables and supplementary files (Rummagene). Names were converted to human gene symbols, whatever the organism studied; row order is not kept.

Column: 1471-2105-8-169.nxml--normal_glio
Caption: Table **2**  Summary of comparisons. For each comparison, this table shows the 10 most frequent genes along the first 50 best triples ranked by bolstered error and score. Avg. Error = bolstered error; Avg. Dist. = average distance of the nearest point from the hyperplane; std. dev. = standard deviation0.031 (0.003)0.785 (0.199)COPS5ZDHHC22BC035881WASF1PRPF39LHFPL2ZNF644POLDIP3ZBTB5LRP120.033 (0.005)0.83 (0.21)SAP18ANAPC13LRP4JPH4SSR3
Genes (12): BCL2L2, CPNE7, CYP7B1, HLF, ITPKA, NDFIP2, PIK3C3, PLEKHB2, RCAN2, RPH3A, SH3GL2, SYT13

Column: 1471-2105-8-169.nxml--normal_astro_glio
Genes (16): ADGRG3, ATP1A3, C1QL2, CALM3, CPNE7, CSRNP3, EEF1A2, FBXO2, GSTO2, LCE2D, NRSN1, PCDH9, PNMA6A, PTPA, SEPTIN5, SULT4A1

Column: 1471-2105-8-169.nxml--astro_2_astro_3
Genes (16): APBA3, DNAAF1, DNASE2, GPX2, HNF4G, KATNBL1, KBTBD6, KCTD9, MRC2, PARVA, RAET1E, RAPGEF3, SCN4B, SHOC2, ZNF233, ZNF354C

Column: 1471-2105-8-169.nxml--astro_3_glio
Genes (13): ANAPC13, CHGB, COPS5, DNASE2, JPH4, LRP4, MORF4L1, POLDIP3, SAP18, VPS35, WASF1, ZDHHC22, ZNF233

Column: 1471-2105-8-169.nxml--astro_2_astro3_glio
Genes (14): ANAPC13, COPS5, JPH4, LHFPL2, LRP12, LRP4, POLDIP3, PRPF39, SAP18, SSR3, WASF1, ZBTB5, ZDHHC22, ZNF644
